Paper: PMC12166578 (part 3 of 3)
Gene lists read by software from the paper's tables and supplementary files (Rummagene). Names were converted to human gene symbols, whatever the organism studied; row order is not kept.

Column: 12964_2025_2291_MOESM11_ESM.xlsx-MaxQuant_secretome-Gene_names
Genes (1281): DENR, ANKFY1, EFHD2, RANBP3, TAF15, STRAP, TLN1, NPC2, L3HYPDH, UBAP2L, COPS7A, COPS2, JAG1, PUF60, NUCB1, SRP14, MDH1, CLMP, CLTA, ALYREF, CTSB, JPT2, RUVBL1, EHD1, IRGQ, PDCD5, TPD52L1, AARS1, CDH11, STX7, PPIL3, VCAN, LOXL2, ANP32B, SHANK2, TMSB4X, FASN, NAPA, GMPR2, HSPB7, BAX, PROS1, SELENBP1, CDA, GRB2, ADISSP, LZIC, PGAM1, EIF3J, YWHAQ, TSNAX, UBE2I, LMNA, TUBA4A, GFUS, GMPPB, APPL1, HSPA9, HMOX1, UFC1, PFDN2, IGFBP1, ABHD14B, CLTC, RPRD1B, NME1, BASP1, GPX7, GDI2, CSRP1, FBLN1, LSM1, CCS, SUMF2, SGCE, ENO1, ACTN1, RTN4, NSFL1C, EPRS1, RPS3, WARS1, PACSIN3, TBCB, ABI3BP, EIF4B, AKR1C1, UNC80, FAM3C, CD59, OPTN, CEMIP, ILF2, LSAMP, BKGD, DPYSL3, DNM1L, GGACT, CAPN2, ENPP2, PLBD2, RBM8A, SCRG1, TBC1D22A, CNPY3, EEA1, NT5C2, SLC1A5, PRDX5, ERO1A, CRKL, LPP, ALDH9A1, STMN1, ABI1, CTPS1, AAMDC, UBE2N, RECQL, APRT, YAP1, CCT4, ACAT2, DDX17, NUDT2, MYOC, GPI, LRP12, ATP6V1B2, ITGA11, MMP2, VTA1, LRRC59, CPE, UBA5, RABGGTB, DCN, MAN1A1, CCDC50, GORASP2, LMO7, DOK1, CNBP, EDIL3, ADSS1, TFG, SYNCRIP, GANAB, VEGFA, SEC31A, RARS1, CRLF1, RBP4, PXN, RPL8, HEBP2, CHID1, MARCKS, FABP5, FUCA2, ADH5, SYNC, PGM2, RPL11, NPLOC4, KHSRP, ALDOC, GARS1, SF1, LIMCH1, MAPK3, WIPF1, NHLRC2, PAPSS2, DBNL, UBA1, NIT1, PA2G4, METAP2, EEF1G, GGCT, CD81, SSU72, RPS28, MAN2B1, HDHD2, C3, PFKP, DNAJC8, COLGALT1, PRKCSH, G3BP1, DAP, UGP2, RNPEP, USP14, RPS12, COL12A1, TXNDC17, P4HA2, TPM2, ASS1, GNAS, DPP3, SDC4, POFUT2, UBFD1, GPS1, PTK7, SERPINE1, S100A4, CWC15, PPP5C, VPS26B, DCTN3, LTBP3, COL1A1, HGS, PSMD2, CSE1L, ARHGDIA, CORO1B, PSMD10, APEH, TMOD3, LRRC47, HINT1, PCMT1, COL3A1, FKBP1A, PDCD10, TIPRL, FGF1, SEPTIN11, HSPB6, NPM1, PSPC1, PYM1, NANS, JPT1, HSP90B1, HEXB, DDX19A, NDRG1, SNX5, RAN, COPE, ATP8A2, CPA4, DDAH2, PRELP, BMPER, RPS19, SNCG, UBA3, INPP1, CNRIP1, RTCB, HSPH1, GSTO1, FKBP7, RBM25, BPGM, PRKACA, PPP2R5D, PFDN6, PEX19, PPP1R14C, LGMN, ATP6V1G1, PSMD3, TWF1, UBA6, EMD, CNDP2, TNC, GPNMB, CFL2, SSC5D, FMOD, ALDOA, DDAH1, HSPA4, GSTT1, TUBB2B, STXBP1, IDH1, ARSA, CLEC14A, CDC42, ATP5IF1, NEGR1, ALCAM, BOLA2, SPTAN1, COMT, VCP, TXNL1, PAK2, COX6B1, DLG1, B2M, TTC1, CLSTN1, SNRPA, FARSA, SETD7, LRP1, NUCKS1, TUBB3, FHL1, ETF1, GLB1, FH, GLRX3, TIMP1, ITGB1, LRPAP1, EIF4EBP2, RCN2, AHCY, ITGB5, HEBP1, RO60, DPP9, HNRNPU, KYAT3, VPS26A, BANF1, NIF3L1, ACP1, RECK, LAMA4, COL6A1, EIF4A2, BLOC1S2, SEC13, ANPEP, VIM, YWHAE, UCHL1, MMP14, PSMA1, PTMS, ABRACL, RDX, TWSG1, SCRN2, ARFGAP3, PRSS23, ALAD, FKBP4, CTH, ANXA7, PDIA6, RPL4, CKB, SFN, PCNP, PDXK, NDFIP1, PGLS, ACTBL2, ATG3, ENOPH1, SCOC, LGALS3, COL4A1, EHD2, COL6A3, HSPB1, TPD52L2, SPTBN1, GRN, TUBB, ELOC, FCHSD2, SERPING1, LTBP2, CASP3, G6PD, SMPD1, COPB2, IGFBP6, IST1, ISLR, QDPR, HNRNPK, SOD3, TPT1, LUM, HNRNPA2B1, LRRFIP1, PPP1R7, RPLP1, PSMF1, PRKAR2A, HSPG2, GSTP1, PDGFRA, MAT2A, SNX3, PROCR, PPIL1, ACAP1, GRHPR, MRC2, RPE, ZC3H6, UBE2V2, LAMC1, PTPA, TAF2, SOD1, RSU1, PTGR1, SGTB, CAVIN3, SRSF1, CAPZA1, LRRN4CL, GPC6, IMPA1, ADSS2, PDIA3, HPX, ADAMTS1, ACAN, MMP3, PACSIN2, CTNNB1, MAPRE1, ACTR3, CCT2, SPAG9, EML2, FKBP2, CDK6, TAGLN, CCN5, ASL, GNPDA1, ANXA5, WDR1, ANXA11, PPL, HK1, PRG4, C1orf21, WDFY1, EIF2B1, SERBP1, NAMPT, CLTB, DNAJB13, SEC22B, CSF1, MEGF6, GDI1, FABP3, PDIA5, NBL1, XPNPEP1, COL16A1, CAPN1, AK1, SNRPD3, XTBD1, FLNA, LIMA1, RPS18, SDC2, CD99, RHOC, TSN, USP15, RANBP1, HLA-A, BGN, HPRT1, PRDX2, AGFG1, TAGLN2, EIF4A1, PLOD3, HEXA, STMN2, MT1X, HSPA8, MYL9, GNB4, IGFBP3, TUBA1C, ME1, SGCD, NUCLEOLIN, S100A16, NAE1, FBLN5, SNX12, BLVRB, NID1, RAB5A, PYGB, MXRA5, COMP, PVR, GOPC, ACLY, MTAP, UGGT1, COL11A1, NUDC, PGP, CNN2, ESM1, PSME3, PREP, PTBP1, CHMP1B, NOL3, OAF, VWA5A, YWHAZ, CALD1, GSTM2, PDLIM5, C9orf50, CCT5, ACTG1, HDDC3, EPS8, RIC8A, CLU, MANF, PFDN1, LAMB1, HNMT, CNN3, S100A11, NUDT5, ADM, SORBS2, CFL1, PRRC1, PURA, SND1, RBX1, NT5C, ZNF423, PFKM, TPP2, LTA4H, ARPIN, ATP6V1A, STAM, MSRB3, XRCC6, COPA, COPS3, HNRNPD, IAH1, FSCN1, RAB7A, PDAP1, GDF15, SNTB1, SH3BGRL, CNOT12, REXO2, CDC37, LSM5, GBA1, AKR1C2, PFAS, MVP, RPL23A, SEC24C, DDI2, ARMC5, TIMP2, ACTB, FDPS, SNX6, GSDME, NARS1, SRP9, HNRNPDL, PDE5A, CAPG, ATOX1, AKR1A1, GFRA1, TCP1, CFH, VEGFC, PCOLCE, SYNM, ADIRF, ACTR2, DCTN2, SRI, DPP7, FKBP3, IGBP1, MYLK, COPZ1, COL15A1, COL6A2, ETAA1, VAT1, PFN2, PLOD2, YKT6, NPEPPS, ANXA6, YWHAG, NT5E, PPIB, ARPC3, PPP2R1A, BCAM, PRDX3, RPS17, HNRNPAB, EFEMP1, PRDX1, CAP2, CAPRIN1, CRTAP, CCN3, SSB, NID2, MSMP, GALM, TPI1, COL1A2, UCHL3, VAPA, NHERF1, VCL, COPS4, PDLIM7, CCN2, SERPINB6, NIBAN2, DAG1, PSMC3, CCT3, CHI3L2, DUSP3, DAB2, AP1G1, TBL1XR1, PLCD1, PALLD, P3H2, FUCA1, HSPE1, GNB1, RPL29, GALNT2, CRYZ, GLO1, PAICS, RBBP9, FNDC1, CARS1, CDV3, PAFAH1B2, PGD, PLTP, RPA3, TRIP6, ARPC2, LIN7C, SEPTIN7, LAP3, SERPINB1, CLIC4, HMGB2, EWSR1, CHI3L1, CHMP5, ABCE1, TXNDC12, DBN1, SUMO2, SNX1, CNPY4, ASMTL, YWHAH, FBLN2, DNAJC10, ARPC5L, PEF1, SDCBP, BAG3, PHGDH, PSMC4, PPCS, CNN1, HAPLN1, PCBP1, CDKN2C, CAPZB, EPB41L2, RRAS2, ELAVL1, GNG12, C1R, CCT6A, LOXL3, LXN, AEBP1, PEBP1, GCLM, STC2, CBR1, GMDS, KATNAL2, NUCB2, CAND1, EIF4EBP1, SELENOM, USP5, OLFML3, WBP2, FBN2, ITGBL1, FBH1, RPS2, SUGT1, PITHD1, TRMT112, SEPHS1, PPP1CB, MPC2, CAPZA2, UBA2, BAG2, SERF2, PPIA, PYGL, AK2, IGFBP4, RHOA, ERP44, HTRA1, RPS21, CD44, TUBA1B, SH3GL1, AMPD2, PLXDC2, BSG, CD9, COL4A5, CD109, EMILIN1, PSMD5, NQO2, SEPTIN9, PSMC6, RRBP1, GMFB, MAPK1, DHX9, MAPK1IP1L, CP, TUBB8, PSME2, MAP4, GNG5, P4HA1, LBH, CHMP4B, ECM2, RBBP4, CARM1, EFEMP2, TGFBI, MAT2B, CDK4, PTGFRN, NAGLU, HMGN3, CORO1C, AP2M1, PARK7, LAMB2, LAMA2, IGFBP5, ARPC1B, PPP1CC, EIF6, LOX, MXRA8, PLS3, MYOF, PRCP, CMPK1, HAGH, PIN1, CSRP2, PSAT1, CACYBP, HNRNPH3, AP2A1, CD14, PXDN, CFB, VAMP3, DBI, GLOD4, CDH13, FUBP1, HDGF, TXN, PSME1, NUMA1, DKK3, GNPNAT1, MCRIP1, DPYSL2, GOT1, INHBA, COL4A2, DNPH1, ADRM1, PRDX6, MFAP5, STC1, PPME1, RPL22, MVD, CST6, IMPDH2, PTPN11, COTL1, TUBB2A, MYL6, POGLUT3, STAT1, NAGK, DENND1A, HNRNPC, HMGN1, RPLP2, TCEA1, RAB10, NCKAP1, TNXB, CMBL, CAPS, GOSR1, NONO, ANXA4, GAPDH, LGALS1, YBX1, RPS10, MINPP1, MAP3K19, PPA1, PLIN3, SPARC, NNMT, CCDC124, VCAM1, KCTD12, CTSD, PDLIM2, THBS3, MAB21L1, STIP1, VPS35, RUVBL2, TPM4, GDF6, PSMD6, MAP1B, DSTN, SMS, SFRP4, IPO5, SORBS3, SCRN1, FBXO2, TINAGL1, SKP1, PSMD11, CPNE1, UAP1, KTN1, NUTF2, CBX3, FSTL1, SDF4, CTTN, HNRNPL, CBX1, MYH9, UBE2M, PPIC, LAMTOR1, GOLM1, YARS1, EZR, SAE1, PKM, HERC4, CTSZ, TRIP11, RNH1, PDCD6IP, NHERF2, BABAM1, CRYAB, PSMD9, VARS1, EEF2, MAP2K1, GSTM3, ALDH3A1, SMOC1, ACOT7, BID, RPL7A, SRM, TIMM9, CRIP2, THY1, SMYD5, NAP1L1, PEPD, UBE2V1, CCDC6, PLOD1, IGFBP2, AKR1B1, PAWR, LSM3, RAB44, RAB21, ESD, TPM3, IQGAP1, DFFA, HMGA1, SORD, LYPLA2, COL5A2, UTS2, DNAJB11, HSPBP1, STARD13, SVEP1, SERPINB9, STAMBP, AKR1D1, ACBD3, RPL5, SERPINA3, QNG1, GPC1, PKIG, AIP, FERMT2, DAZAP1, AGL, CSPG4, HDLBP, LMCD1, VPS29, SNX9, BDH2, RILPL1, CZIB, RNASE4, TRIP10, MTDH, PSMC1, ADPRS, OTUB1, GAA, PITPNB, MPI, FLNB, POFUT1, SNX2, PLPP3, ARPC5, TNRC18, DCTD, CAST, HABP2, SEPTIN2, PICALM, NDNF, PLD3, EPB41L1, PTGES3, HSP90AA1, UFM1, MIF, DDX6, CLIC1, MGP, SNRNP70, HNRNPH1, MYDGF, TMA7, RAB5C, COL5A1, CCDC25, RNASET2, UBE2K, PGM3, SH3BGRL3, FST, DYNC1I2, PRKAR1A, PODN, PAMR1, KAZALD1, OLA1, CALU, TKT, CCT8, CCN1, C1S, LAMP1, NEDD8, MESD, CCDC43, YBX3, RPS5, H6PD, PPP1R14B, HSPA5, HMGN2, MMP1, TES, AKR1C3, YWHAB, EIF3I, PDLIM4, ARPC4, MSN, FN1, SHROOM3, SNRPF, EIF2S1, TRIM28, IGFBP7, AKAP12, ACY1, UBQLN2, ULK2, PNPO, PFKL, RAD23B, TAX1BP3, TALDO1, PSAP, COPS8, UGDH, TNFAIP6, PRNP, ADK, FUS, CLEC3B, CARHSP1, PDIA4, LAMTOR5, XPO1, AHNAK, PPID, GLRX, GUK1, PPP1CA, PPP1R12A, COPZ2, C11orf68, TXNDC5, TYMP, ELOB, GM2A, COPG1, CRK, CTSL, TOM1, CBR3, PAFAH1B1, KHDRBS1, SAG, DTD1, NAP1L4, MTPN, GAMT, CRIP1, FLNC, ADAMTSL1, NECAP2, VASN, BST1, PEA15, RPL15, ENO2, RBBP7, ERH, RACK1, CCT7, PHPT1, COPB1, TXNRD1, ATRN, TOLLIP, ADI1, SEC23A, THBS2, EIF3G, GALNT1, NIT2, CAP1, SPOCK1, S100A10, NAGA, TPP1, LTBP1, LZTFL1, ENAH, PPM1F, CPPED1, GLG1, YLPM1, CTSA, TKFC, DDB1, LDHB, PGK1, HNRNPA3, PPP3CA, KPNB1, TBCA, THOP1, MAPK15, FKBP10, OGN, MFGE8, PSMD12, FN3KRP, TWF2, NPR3, CST3, SGTA, CALR, CPQ, ISOC1, PIN4, NHSL3, SARS1, PSMD14, TARS1, QSOX1, PTP4A2, NUDCD2, SFPQ, FBN1, EIF4E, CD248, PTX3, TPM1, SERPINI1, SCRN3, GCLC, SEC24D, EIF4H, PRDX4, FHL2, RAP1GDS1, HARS1, PTMA, UBL5, PALM2AKAP2, GFPT1, CIRBP, PURB, ACTN4, PCNA, CAVIN1, DNPEP, DARS1, GON7, SERPINH1, APEX1, PAXX, P3H1, FAM114A1, RAB1A, LYPLA1, P4HB, CCDC80, RCN3, RCN1, NSD1, SART3, USO1, UBE2L6, EEF1B2, PSMB6, ARCN1, PSMD4, GYG1, ECM1, NENF, GNS, APPL2, EEF1D, ZYX, SARNP, NFASC, PLEC, S100A6, ANXA1, ARHGAP1, PFN1, DNASE2, NQO1, PCOLCE2, MIF4GD, ERP29, ASNS, DDX1, FKBP9, ARSB, AIDA, THUMPD1, PGM5, APLP2, IFI35, CYTL1, PSMD13, BPNT1, TUBB6, LDHA, CA2, SWAP70, CSTB, PITPNA, PNP, IGF2R, SBDS, STAT3, EDF1, DLGAP5, HUWE1, PGM1, NAXE, KARS1, HSP90AB1, DYNC1LI2, PGRMC2, ERAP1, LASP1, AIMP1, COL14A1, ATIC, IPO7, TCHH, HAPLN3, BLVRA, SENP8, BCAT1, CNPY2, SERPINE2, RBM3, HNRNPF, PSMC2, GBE1
